Paper: PMC4241900
Source: Rummagene, which extracts columns of genes from supplementary tables. Genes are given as human symbols even where the study used another organism, and not in the table's order.

Column: jenb-18-3-311.nxml--Item
Caption: dietary restriction and exercise after induction of obesity are the same as shown on <**Table 5**  Changes in mRNA expression of inflammatory markers with or without exerciseBody Weight (g)EXMCP-1HIF-lαNOX2Mn-SODERK1ERK2
Genes (5): CYBB MAPK3 SOD2 CCL2 MAPK1
